Paper: PMC5715142 (part 3 of 3)
Source: Rummagene, which extracts columns of genes from supplementary tables. Genes are given as human symbols even where the study used another organism, and not in the table's order.

Column: 41598_2017_17139_MOESM6_ESM.xlsx-Sheet1-Unnamed_1
Caption: of the relationship between compound targets and other human proteins are described in Table **S6**  Table S6
Genes (2336): CSPG4, BAK1, LSM6, EPOR, UNC93B1, FGF23, GOT2, GGCT, DBT, SDC4, ECHDC1, DSP, CEP192, G6PD, NUTF2, YWHAE, TLR9, PGM1, DPYD, GALC, HSD17B7, GRPEL1, SIRT5, CELA3A, GSTM4, ITSN1, ENTPD1, ADCY3, JUP, ABCB11, CPS1, DMGDH, ALOX5AP, ALDOA, CBLB, MMP19, PPCDC, LCK, EFNA5, HSD17B1, PON1, IMPA1, IL3, ATP5F1B, CUL3, GCLM, RRM1, H3C1, SERPINH1, UBE2Q1, LSM7, BRIP1, IL2, TGFBR3, C3, APOE, FKBP5, FOXO4, DUSP1, PML, THRB, VPS37B, YKT6, CAT, DAAM1, PRKDC, PPARGC1A, TP53BP1, SHBG, IMPDH2, EGF, SULT1C4, PRKG2, OAS1, KAT5, EIF2S3, BCL6, IFIT2, CHST13, IVD, RABEP1, KIF20A, ARRB2, CENPF, MMP1, ALDH3A2, ACTN2, GGCX, DPYS, ACAT1, ROCK2, CYTH3, GCLC, MALT1, HNRNPA0, BIRC2, PIK3C3, TGFBR1, PSCA, SERPINB13, MANEA, EIF4A2, CA1, KALRN, AGXT2, IRF9, CHST6, HEXA, GAPDH, MAT2A, NET1, FGB, RNASE6, KNG1, KITLG, RANBP9, CCNA1, FGG, HIF1A, HK1, ALDH18A1, C8A, AP1G1, UBE2D1, SETD1A, DUSP16, S100B, ERG28, PLA2G12B, DDC, ATP7B, ACP5, PAK5, HLA-F, APOA4, GSTM1, TYMS, PPP3CA, TLR2, SDS, BCO1, SUPT16H, BAG1, PLA2G3, ROCK1, PHGDH, FOXO3, CHRD, MLC1, ARHGDIG, FOXO1, TRIP10, BBC3, CEBPE, TRAPPC2L, INPP5K, BMP2, RAB1B, COX17, IL17A, MIS12, RAPGEF6, MMP16, MAPK14, H1-1, FKBP1B, SF3A3, ALDH9A1, ITPA, OAT, TTPA, NTN1, UGP2, YWHAQ, IFIT3, UGT8, EIF4E, ACE, PCCA, PKD1, HLA-DQA2, BMAL1, LGALS3BP, CACNA1C, CRP, ALDH3A1, BUD31, HAO2, TNFSF11, RNASE8, GAMT, SULT2B1, GSTA2, SORD, BCDIN3D, MAX, FRS2, PRDX5, IPMK, SCNN1A, AGFG1, GNE, IGF1R, AFMID, CD74, SPINT2, PSEN1, AXIN1, GNAT1, CCNE1, NPPA, TIRAP, GSTA3, PRDX6, SMAD2, SELPLG, CTNND1, FCGR2A, ANKRD6, GSR, NPPC, HPGDS, TKT, MDH2, SLC26A4, LGALS9, RAF1, APIP, HAO1, GRPEL2, SLCO1B3, HMOX1, GDI2, ALAS2, GSN, TP53BP2, HCCS, ENO2, PFKM, THRSP, BIRC5, GP5, DNMT1, DNAJA2, RNASE3, TRPM8, ITGA4, CHD9, DVL1, BPI, ARHGEF7, NSD1, WRN, HSPA8, PDPK1, FST, HSP90AB1, XPO1, PIAS1, JUN, FABP4, RUNX2, GCG, B3GALT5, XPO5, ADH1B, NGFR, TPO, PRDX1, SNCA, VDR, DNAJA1, ADSS1, GBE1, SMARCA4, AMBP, CXCL9, KIF11, CARM1, CXCL12, CAV1, GSTT1, MAP3K5, PYGB, PTGES3, AK4, EFNB2, ARAF, ENPP4, TP53, PNMT, GSTZ1, PTH2, REG3A, CLIC1, PPARA, PLEKHA3, ARL5B, CRKL, H3C15, TIMP1, PGM3, CTSA, SARDH, XIAP, TYMP, MAPT, AKR1B10, PRKN, GLRX5, SP100, PPOX, VANGL2, RABL6, HMGCS2, PANK1, PDHB, RHOBTB3, TOPBP1, USP6NL, CSF2, TFDP2, GPC6, SLC10A1, RNH1, C8B, TP73, DNASE2B, GLP1R, PFKFB1, NFATC1, ME1, SLC26A1, CTRC, APOB, GSTO2, PAK4, PGK1, CES1, ARID3A, RAPGEF3, CYP51A1, TREM2, RAB9B, TRIP6, RTN4R, TXN, REL, FXYD2, GSAP, PLA2G12A, CD38, HLA-DRB1, ADAMTS13, IGFBP3, CNNM1, SFXN1, CPA3, ICAM2, TPMT, LDHD, HBD, F7, ACP3, HNF4A, STRAP, ASIC4, HAGHL, PIK3R5, GTSE1, PTPRR, HTRA2, MSH3, FABP6, SRSF4, RER1, MSH4, CHAT, B4GALT2, NMNAT3, VDAC1, FABP5, CHRM2, TBXAS1, SPP1, SH3BP5, ARF1, AHSG, STAT1, SAP18, PDE4B, MLST8, IL2RB, HCK, ACTN1, MYD88, CTPS1, ERBB2, CPE, NR2C2, COL14A1, ADK, EP300, PADI4, PROC, MAPK3, CSTA, GSTT2B, JUND, SNCG, HSPB1, CAD, RAB11A, FOXA2, MAG, MX1, NADK, SOCS6, RBP1, LDHC, FADD, SMAD4, HSD11B1, FAIM2, PSENEN, BNIP2, NT5C, NRF1, SEC63, CD300A, TAF10, PARD6G, BIK, PPARG, PTS, AFF1, MVD, GSTP1, CYP7A1, CCL22, TKTL2, AOC3, GRHPR, GZMB, RABGEF1, AKAP13, APP, TSC1, NRG2, IFRD1, NOG, SPOUT1, SEC14L2, RAP1A, DBNL, GART, DHDDS, RIMKLB, RAD51, HADHA, DCK, AKAP1, REG1B, CLEC4M, AGA, KMO, RBP4, PDE5A, PEX5, LAT, GDA, FBP2, LGALS7, PLCB2, SRSF3, CARD11, GMFB, NT5C3A, MED26, NDEL1, CD79A, HDAC8, ATR, CSNK2B, MARVELD2, TAPBP, GOSR2, TCF3, UGT2B7, PFKP, CANT1, MAP2K7, CYP3A4, TTR, SETD7, CD226, SRM, SQLE, CYP3A5, F2R, GNRH1, MIOX, LDLRAP1, DIS3, NR1H2, NMNAT1, VEGFD, CMPK1, PDXK, LGALS1, CD40, IDI1, HLA-DRA, GIP, GLYAT, PROCR, ARSA, PDE4D, NQO2, HINT3, CLPS, HSPBP1, TARDBP, CD3E, IRF7, TMSB10, BRAF, RIN2, PIK3R4, EFNA2, REG1A, SOD1, SULT1A1, NRG4, RAP2A, C4A, ST6GALNAC4, ANGPT1, CYP2D6, EGR1, POLR2B, PLIN1, AMPD1, CHUK, FDFT1, LCN2, TBC1D4, AGT, HSD17B11, FTL, ENO4, POTEI, PGP, C7, PDE6D, ITPR3, TGFB1I1, SNRPD2, ANGPT2, MAOA, ACADS, PFKL, TCL1B, UROS, UGT1A6, PYCARD, PIK3CB, OASL, ESR2, SCN5A, MAPK8IP3, SEC16B, CDC16, GDI1, RFK, MB, GBF1, BTAF1, BCKDHB, RORC, ACSS1, HIVEP1, QDPR, AKR1B1, TRIM9, ACADSB, DGCR6, PTGDS, CCN1, POTEF, RELA, CDK2AP1, ACVR1, ITGB3, UTP14A, AURKC, ITPR1, TNK2, SPARC, AHCYL1, STAT3, CELA3B, FABP7, MAPRE1, CFP, AMY2B, SOS1, CALM3, VEGFA, MTRR, TXN2, IDO1, TIMP3, RND3, FLVCR2, ARHGEF6, SUPT5H, FGFR2, GCDH, NSDHL, UGCG, COX11, NT5C2, NID1, CCND3, AOC2, FGFR3, ACAA2, GPI, MMP11, HGF, PRKCD, DCPS, CTRB1, HRG, MGST3, SELENOS, FLT4, CRK, MYCN, ALDH2, DAO, NOTCH1, YWHAH, SERPINC1, NPSR1, PSPH, HPSE2, PSMC3, HLA-DPB1, EPHB4, ARG1, SLCO4A1, B4GALT7, NR4A2, ESRRG, CA2, PIK3R1, PTGES2, SMARCD3, GTF2H1, XPOT, EIF4EBP2, PAK6, TRAPPC2, VEGFB, ANXA5, LGALS2, ACAT2, NQO1, PSAT1, CTSG, GNG2, CPOX, ADSL, ITK, PPP1R1B, UGT1A9, ARFGAP1, ERVW-1, GALT, CHD4, RANBP2, MAPK10, MBD1, GYS2, CDK2, PTPN22, C1R, VTN, CALML5, MAP1LC3A, PHF11, ARFGAP2, MAT1A, SRD5A1, NABP2, IGF2R, LYST, NAXE, ARHGDIA, FZD1, PIK3CD, IL1RAPL1, MMP3, NCAM1, DIABLO, SMAD5, RAB11FIP4, PLK1, ERCC2, KLF15, PRSS1, NOTCH3, IGF2, MTHFD1, ITGB2, ORM1, CDH3, ESD, C1QA, RYR2, ING2, CXCR3, METAP1, B2M, GPX2, DPEP1, ADCY7, ALOX12, SPR, CBL, F9, LDHA, ATM, DHODH, ARHGAP1, DOCK2, CYP26A1, NOS2, AKAP8, CALM1, WIPF1, CCL5, SERPINE1, TYROBP, ZDHHC3, MLLT10, NRIP3, CA12, SH2B1, ARSH, ENPP2, PPP3CB, GTF2H2, RYR1, LRRC7, IDI2, SETD1B, ALPI, PAFAH2, IQGAP1, MYBPC3, FH, PLIN3, NR1I2, TPH2, MYO5A, ST3GAL5, PRKCE, THRA, TRAPPC10, SUMF1, WARS2, UMPS, PKN1, CCR4, GNPNAT1, DUSP6, CES3, CPN1, ST6GALNAC3, CD9, RRM2, NDOR1, MAPKAPK2, CFTR, TGFB2, CLASP2, HPN, OAS3, CHEK1, CD4, EEF1B2, NFKBIA, ECHS1, CLPX, THBD, CPT1A, EPS15L1, TPM1, HAGH, VPS39, MAD2L1, STX6, SCO2, OGDH, PDGFRB, HPRT1, H3-4, SNRPA1, F2RL2, LDHAL6B, CD59, CBR1, TSHZ1, CFB, RRAS, CTNNA1, RSAD2, TXNRD1, CYP11A1, NR0B1, F12, NUDT12, NXF1, NME4, ATP2B4, PAX6, BCL2L1, TAB1, MMP15, ALDH1A3, SUMO1, MT1H, SNAI1, GPX3, PGLS, ABI1, CTSD, MAPK8IP2, STAT5A, RHOG, TREM1, MSH6, ATF2, RAC2, PKN2, CXXC1, ALDH1A1, RBBP4, MED24, GSTM3, SULT2A1, ACAA1, FN1, NRAS, RAB5B, BLVRA, SUMF2, CTSK, PRKACB, NOD1, DCP1B, TEK, FCGRT, MLLT3, PCTP, ALAD, TUBA1A, PMEL, PIK3CA, PPCS, BCHE, CSF3, TPT1, PRPF19, HRAS, CDKN2C, COPS5, FAH, TSHB, AR, CCR5, AKR1A1, ARFIP2, MTAP, IGLL5, CHST10, DCTD, ITGA2B, EDN1, BTK, BCKDHA, PDSS1, CCN2, EZR, GSTO1, EPHA2, MAOB, IL1B, ALYREF, FCER1A, TLR4, NCOA2, TALDO1, LPCAT1, METAP2, MSH2, STAT5B, TSC2, FBP1, SERPINB6, CFD, CCL2, FCGR1A, DOK1, KCTD7, CDC25C, SERPIND1, MAPKAPK3, ADA, ENTPD3, VPS33A, CTSB, SIRT1, HNMT, C6, CYP2C19, BAD, RUNX3, EXT1, ZNF423, EPS15, DERL2, STAT2, SUOX, ZAP70, PIK3CG, UGT2B11, USP7, ST8SIA6, F10, GLDC, PLCD4, LRP1, ACADM, PLA2G6, NFKB1, TOR1A, UNC5B, APPL1, SACM1L, RASIP1, AMT, STS, PPIA, QPRT, MTHFR, UCP1, C1QBP, SMAD3, TFPI, BCL10, SLC38A5, TUBA1B, SPINT1, COLQ, ASL, VWA5A, B4GALT1, DNAJB6, ACSS2, FGF4, NR1D2, MECP2, TIMP2, ATIC, ADAMTS9, LOX, C8G, FOS, IFI30, RABGGTB, RORB, FGFR4, AGO2, NRP1, PMPCB, VASP, U2AF2, CDC42, PPP1CC, OXCT2, TXNRD2, AMACR, GP9, CCND1, SNRPA, ADCY8, GTF2I, CREBBP, MYC, CLU, STUB1, PTGR1, PHPT1, UBC, MLLT1, TRIM24, GCKR, HIBCH, DNAJB1, APRT, GPX1, FGF1, PNP, NT5E, CYC1, MAP3K7, EXOSC4, PDHX, CYP1A1, STARD6, DDX6, RHEB, INPP1, APAF1, RPE65, LSS, DOK2, PDE3B, AHCYL2, CASP9, IMPA2, EFNB1, NCS1, MDH1, RAC3, APOC3, HDC, RPL23A, PRPF4, ESPL1, NCK1, EPB42, ASAP1, RARB, XRCC5, CCR3, LTA, PLAAT3, KRAS, PSMB5, AFDN, F5, PFAS, CCNH, SDC1, EXO1, SAT2, GPC3, GLRX, CASP1, NMNAT2, PAX3, SGSM2, SND1, MKNK1, USP34, ACTA2, GCH1, KYNU, DUSP4, ARHGEF12, TGM2, NME1, AK1, NMD3, MAPK15, KSR1, EGFR, ZNF347, CRYZ, RAB25, NFATC2, PTK2, SLC25A20, ACE2, ESAM, RARS1, ITIH4, ACSS3, GSTM5, TMEM18, ADSS2, SERPINA3, DTYMK, SLC4A1, SAMHD1, APC, ADAMTS4, SLC26A2, NT5M, BPNT1, NAGA, FGFBP1, TNNI3, SBDS, CRY1, MYH14, ANXA2, IL6, RIN1, GP2, ACACA, NNMT, ARSD, MMP13, AKR1C1, PRKAR2A, GAPDHS, APOA1, AADAT, CTSV, ABCA1, BCAN, BRCA1, SMAD6, TRAP1, MED1, CST3, LYN, DAPK1, CDA, CES2, TFPI2, SMS, LTC4S, HLA-G, CDC25B, MCEE, MAGOH, NDUFB3, ADCY2, ARSJ, GRB10, CLOCK, UCKL1, TGFBRAP1, TK1, MYH6, ALB, DPP4, RAB22A, DHCR24, HINT1, SUGT1, PDE1C, TIAM1, RORA, MVK, OXCT1, AMY2A, ALDH7A1, F3, FTH1, RBSN, BMPR1B, BCL2, TAP2, PITPNA, DAB1, GGT1, SPOCK2, MYO1E, CYP2A6, CPT1B, NR0B2, ACLY, LDLR, HNF1A, RTKN, ATOX1, GLUD1, PPM1K, CDC25A, SLC35B2, APOA2, CAMK2D, PNRC2, GAB1, HDAC6, PRKAR2B, NPAS2, CD247, ARHGEF25, FRAT1, TFDP1, SI, RAB11FIP3, EXOSC1, HSD3B2, TACC1, ADAM33, ELOA, FGF7, UGT1A8, GABARAPL2, CENPA, MRI1, BID, UGT1A1, PLA2G7, LIPE, CS, DUSP10, FKBP4, A2M, CRAT, ACOX3, MS4A2, WASL, CBS, HDAC3, RAB9A, SAA1, MAP1B, LSP1, XRCC1, CD36, WIPF2, POLR2A, SRR, ME2, RPL11, CCR1, LTF, IRF1, RPS6KA3, PARD6B, RARA, ADCY4, SERPINE2, MAPK8IP1, CTSS, ORMDL3, CDCP1, UFC1, RNF14, BAG2, SOD3, LONP1, SCYL2, EFNA1, PDE1A, CD28, GM2A, SLC45A3, SLC26A3, PARP1, NDUFS8, RO60, CYP3A7, PLK3, SERPINA6, INSR, PPIE, CD3D, APOA5, WAS, TNNI1, CXCL10, TUBG1, PSMD8, RCC1, CES5A, KCND2, PGK2, UGT1A5, RRS1, CLPP, CCND2, MTOR, F13A1, AMDHD2, CDKN1B, FBLN1, HLA-DPA1, HMBS, PATL1, PAPSS1, CCNB2, CYP1B1, LYZ, SMG1, NR3C2, MED19, ADCY6, TAGLN, ACTA1, SIN3A, STIP1, PLEK, PC, CDC6, CXCL8, PDK1, GNS, CD1A, CYP19A1, TNPO1, HDAC10, BCAS2, LALBA, PYY, NMRK1, ASS1, RDX, ANPEP, FCAMR, UBE2D2, AK8, ICAM3, QPCT, AHSA1, PPAT, GFPT1, ADH1A, USF2, MSMO1, AP1S3, NPR3, SERPINB4, TH, ST13, UTP14C, PPP1R15A, CCNE2, UGT2B17, EDC3, ZDHHC7, SLC37A2, F8, GLTP, ARL5A, ST3GAL1, SPINK5, CASP8, AURKA, STAT6, LRP6, ALDH3B2, KIF2C, CYB5D2, HPGD, IL32, ATP5PF, PIMREG, AIMP1, CYP2B6, PSMA6, LGALS3, CYP4A11, PRPS1L1, SRC, SREBF2, GNGT1, IRS1, DDA1, TNNC1, CYP7B1, PSMB8, LSM1, NME1-NME2, SMAD9, HSD17B6, POSTN, ACVRL1, CP, FGF17, LINGO1, ALS2, ST6GALNAC1, GEMIN4, DOCK1, FMOD, HDAC1, ADAM17, AMY1B, PLG, PRL, AMPD3, PCBD1, RNASE2, ESRRA, DFFA, BAIAP2, BUB1, NMRK2, RB1, TBC1D13, SPI1, YWHAZ, RAB11FIP5, SHMT1, SERPINB2, NR1H4, UGT1A4, MCCC1, DCN, DNAJA3, PAK1, NCOA1, NCK2, OGFOD2, NADSYN1, PPID, OGA, NOS1, NLRC4, FURIN, HGD, SLC25A18, CPT1C, UGT1A7, SYK, IMPDH1, HSPD1, CYP11B2, MMP8, EIF4G3, ARG2, LY96, CSNK2A1, POTEE, TNS1, UAP1, HDAC9, NCSTN, DVL3, CDH2, PANK4, MBP, CD5, IL4I1, PLCG1, CD8A, F11, NF1, TPI1, SELE, CPB2, HSPB2, TRAPPC6A, ASPA, CYP17A1, NR2C1, RAE1, LSM4, JAK2, OLIG3, TMEM132D, UGT1A3, AGL, BRAP, CSK, TGFBI, ZNG1B, ABL1, PLSCR1, PLA2G15, BOLA2, YARS1, PPP5C, CEL, TGM4, EXOC2, FARS2, OSBP2, RHOA, RACK1, G6PC1, ARHGAP29, SUV39H1, VPS16, STAR, PTPN1, TRPV6, DECR1, SMOX, IL18, PPP1R12A, PPARD, ADIPOQ, ARFGAP3, ISG15, PLAUR, SKP1, GAB2, GLCE, CEACAM1, FPGS, KIR2DL1, HK2, GUCY2C, ADRB3, EEA1, NR1I3, SELENBP1, FAAH, MAP3K1, HKDC1, MGAT1, CSNK1G2, LYPD4, FDPS, MAP2K1, RBBP7, ARHGAP35, FABP1, CYP2C9, UPRT, ADCY5, TGFBR2, MON1A, ACVR2A, DNMT3B, CYTH1, OS9, AFF4, SDSL, EFNA4, MDM4, CCNT1, IARS1, HSP90AA1, TLR8, TBXA2R, SP1, PLGRKT, PGAM1, MT-CO2, ACOX1, CCL11, ARSK, SHC2, BLNK, CLPB, TCP1, UBE2I, S100A9, KPNB1, HSD17B2, LEO1, HSPA1A, DNAJB11, GMPR, IRF3, CPB1, NRBP1, FTCD, SERPING1, TYR, FECH, CD300C, GOT1, PLAU, EIF4A1, MORF4L1, PI4KB, VCL, RPS6KB1, IL4, AP4B1, CHST11, FXN, NME3, RPS6KA2, ICAM1, THADA, TTC1, NME2, SLCO1A2, MLH1, CDK6, POLR1B, FKBP1A, BOLA2B, DHX8, YY1, KCND1, NR4A1, CALM2, PPP3R1, RPS27A, ATP6V1H, VEGFC, ITGAL, PRMT6, RAN, COL18A1, FABP3, RAPGEF4, GALE, SRSF1, PAG1, NPPB, NFE2L2, RYR3, PIP, CDK5, POU3F2, PRC1, SLC75A1, TRIM29, SKAP2, PHF12, PIGR, GSK3B, CYTH2, IL2RG, PIK3R3, MYO5B, AGK, MAPK13, NISCH, EIF4EBP3, HSD3B1, CYP2E1, USP53, ALDOC, CSNK2A2, TAP1, HPD, CLC, KAT2B, MME, MGAM, ARSB, NDST1, EXOC6, DLD, GP1BB, SULT1E1, ITPK1, HEXB, LDHB, SF3B1, NCOR1, SORL1, FCAR, LGALS7B, PGR, MAN1B1, PRDX3, DHFR, LAP3, SUPT3H, PRDX2, CYCS, GGT7, NFX1, NR2F1, PARK7, MEF2D, VPS41, ERBB4, TRAPPC8, MMP7, TNC, TGFB3, TREML1, DCP2, F2, IFNGR1, JAK1, PDGFB, TNNT2, SELP, HDAC7, RANGAP1, ANXA6, FGFR1, PSEN2, UGT2A1, MITF, STK11, AGXT, DDOST, MMP28, AKR1C3, ALDH1A2, RALGDS, PHLPP1, NMT1, EPRS1, TLR7, TRIM21, SLC38A7, PTGS1, AMY1A, FGF3, CCS, PRKG1, PLD2, ST14, CDH5, ZRANB2, NAPRT, ESR1, PLXNB1, KYAT1, GHR, EEF1D, RFC3, ZFYVE19, AMD1, ARHGEF11, GPS2, DLG4, UBE2M, PTEN, DHFR2, YME1L1, IQGAP2, AKR1C2, BST1, CPT2, CCNB1, RHOB, CDC37, SAT1, SUGP1, IGSF11, TXNRD3, SLC2A4, CAP2, PCK1, C1QB, COL1A2, NEUROD1, F11R, GNPDA1, SNRPE, EIF2S1, RARG, BIRC7, RNF20, GCA, CDH11, M6PR, CDKN2B, UBXN11, ACACB, LPIN1, CAMK1, EFNB3, RASA1, SLC26A6, IAPP, SCARF1, ALOX5, SPOCK1, SRPRB, PDCD6, PLCG2, NEDD9, EXOSC2, TLR3, CLSPN, ELANE, CHST14, FARSB, SPSB1, NNT, IGLL1, GRB2, PDHA1, PTGS2, LEP, ISYNA1, CD209, ODC1, IFIT1, SDHA, MTR, DOT1L, AGMAT, PYGL, MON1B, ITGA2, ATP6AP2, ABCA12, ICAM5, CUBN, KIT, GSTM2, EIF4EBP1, TIMP4, KLK3, PDXP, AKT2, CDK1, GLG1, TGFB1, HEXIM1, PDX1, UNG, HK3, FOXD3, LSM2, IRS2, CD3G, PARG, CDKN1A, TUBA4A, EDC4, IARS2, TM9SF2, CXCL11, HMGCS1, CYP4F2, BCR, SLC4A7, GOLGA3, PDHA2, PKLR, GSTA1, SLC10A2, GMPR2, ARHGDIB, C2, EXOSC5, ADAMTS6, ATP6V0C, MEF2C, GLB1, ADCY1, GABARAPL1, KIF26A, CTH, FLT1, GNPDA2, S100A10, PLD1, EDEM3, ZHX2, THOC1, ERCC3, PTPN11, GPC4, LARP6, HTRA1, ANGPT4, MON2, THBS1, TRIM25, NOD2, ADRA1B, BIRC3, NOS3, GCK, AANAT, RAB5A, CARD8, UBIAD1, PTGES, BCAR1, GBGT1, RIPK4, PRKCZ, CDK5R1, GSTT2, ABCE1, ARF4, SSRP1, MYO1C, CCR2, HOXB7, STARD4, HMGCR, CMA1, MAP2K3, CHRM4, MMP2, SLC27A6, KCNC1, SKIL, GC, RXRG, KIAA0319L, CD44, ADAMTS7, IL10, MAP2K2, CYP4F3, CLK1, CASP7, B3GAT1, NRIP1, CREB1, AKT1, PAOX, UPP2, EDEM1, LRP2, ENPP3, UGDH, DHX38, PRKACA, TRAPPC6B, AHSP, C1S, CARHSP1, ISG20, IL5, BRCC3, BMPR2, TTN, AZGP1, RPL5, PARD6A, GATM, FNTB, INPP5J, TAT, ITPR2, ADH7, CCNA2, THOC2, KDR, KLKB1, KHK, CCDC22, FUS, IKBKB, GGPS1, MGST1, CST4, UPP1, TUBGCP3, TNNI2, FGA, MSH5, MSN, FGF6, GYS1, TADA2A, LCT, ABCB1, TRAPPC4, TNFRSF1A, AXIN2, WNT10B, BHMT, RAB11FIP2, GOLGB1, PRSS3, STARD3, BACE1, SMAD7, PKM, SRPK2, ARSF, NR1H3, GUK1, BMP7, BCAT2, FGF10, FPR1, CDK9, CDKN2A, CTNNB1, BAX, CAMKK1, FNTA, RXRA, TYK2, NR3C1, COMT, AMY1C, KHDRBS1, ATG4B, PXN, TRRAP, VCAM1, SRPK1, ARNT, DLAT, CDC20, CDK7, FUT4, LPCAT2, HTD2, PRUNE2, ENPP1, CRABP2, PTER, PRKAR1B, CYP1A2, CYP11B1, LPL, BCAT1, SPINK1, SGK1, AK2, ADCY9, ALAS1, ACOT13, CHIA, DDX39B, ACP1, FGF9, HMOX2, DNMT3A, SUFU, BSG, PHKG1, PAICS, F13B, CTSF, GSS, MYOD1, HADH, SNX9, CASP3, XRCC6, PRKCA, RAC1, MPI, SSR1, PGD, LTA4H, MMP14, AKR1D1, AIF1, WARS1, SNRPG, ALDH1B1, MAN2A1, COL10A1, PANK3, GNB1, USF1, INPP5A, SLC6A11, HADHB, CDK12, CYP2A13, HHEX, MAGOHB, OMA1, COL5A2, PYGM, SELENOV, HCLS1, PAK2, PIN1, COASY, TOP1, MT1X, COPS7A, CEBPA, SLC31A1, SERPINF2, TXNL4B, C5, SLC30A2, PRKCQ, MTTP, NFATC3, OTC, ARSI, LRP5, SOD2, INS, GMPS, ME3, GGA1, CAPN6, CYP2C8, DBH, EIF4G1, CDH1, TRAPPC1, NGLY1, FKBP8, CRYAA, ENO1, IGFBP1, HSD17B3, GANAB, RICTOR, HTR7, TF, FKBP3, GBA1, TGM3, MAP2K4, BUB1B, UBE4A, MET, DUT, EXOSC6, RBL1, CDC5L, PCNA, HSPG2, HDAC2, CDKN2D, PFKFB3, METAP1D, BAG6, DCXR, ARPC5, TAC1, SARNP, IL2RA, MTCH2, PTPN7, UBA2, JAK3, FAS, ST6GALNAC2, CYP2J2, S100A8, NPR2, KLK2, CYP24A1, MAPK12, ABCC3, GALM, MNAT1, PHOSPHO2, YWHAG, PNLIP, INSIG1, GAA, FCER1G, SERPINA1, MIF, APCS, HP, GLRX3, RTN4, SLC35B3, VPS33B, NCOR2, FOXP3, GALK1, UROD, SHMT2, ENTPD8, AOX1, CDIPT, THOP1, ADAMTS14, IGF1, FGF8, TADA3, HSPE1, EPHX1, PTPRC, PPIG, OMG, ATP7A, CDC34, GGA3, TNFRSF1B, DOCK11, NRG1, MTHFD2, ALDH4A1, NPY, MYLK, UBE2Q2, GRB14, CPN2, SHC1, ASAH1, NCOA6, CTSL, RHOC, HIF1AN, CASP6, GPC1, CENPC, MDM2, TRIM67, AHCY, VWF, EIF3K, XYLB, RPS6KA1, NPR1, RANBP1, CYBA, BPNT2, LCP2, FLAD1, MTHFD1L, MEF2A, CD2, MAPK7, SPTLC3, SIRT3, RRM2B, ITGB1, E2F1, C4B, SOCS3, SERPINB1, ADAMTS3, PANK2, PARL, PRKCSH, MAPK8, ITPKA, PIM1, GPC2, RXRB, FYN, ACAN, BABAM2, STARD5, ANG, GSTA4, PABPC1, CHIT1, PAPSS2, AP4E1, DHDH, NR2F6, GPC5, RNASEL, KIF18A, REN, TCN1, SLPI, EXOSC3, CACNA1B, PRKAR1A, GLO1, POTEJ, MAN2C1, PLCE1, ALDOB, FAP, LDHAL6A, FGF2, GP1BA, SLC49A4, EHHADH, BCL2L11, LGMN, C9, MMP9, PRDM1, ENO3, POLG2, TPH1, ASPNAT, ITGA9, MMRN1, TSPO, PPP1R12B, FOSL1, ACSL1, ILK, BECN1, MYB, HSPB3, NCF2, DCC, MAPK1, SOCS1, PLA2G2A, PDIA3, ETS1, PLAT, BDKRB2, MDK, NCOA3, PTGIS, YWHAB, PPP1R2, CMPK2, ABCB8, MLLT6, SRSF6, PPARGC1B, GCC2, SLC9A1, PPP1R8, CD1B, DHRS9, HLA-DRB5, EPX, FTMT, TRAPPC3, ACVR2B, RPTOR, BLVRB, SPN, GNMT, PCMT1, PNPO, MAT2B, TRAPPC5, XRN1, PAFAH1B1, NAGS, COX10, MRPL3, MAPK11, SLC37A1, C1QC, H6PD, IL12B, AMPD2, SRXN1, USP32, NAGK, BMPR1A, CHORDC1, SLC6A4, GH1, UCK2, HSD17B4, TPX2, ABCG8, FOLH1, SLCO1B1, SC5D, SELL
